Gene lists read by software from the paper's tables and supplementary files (Rummagene). Names were converted to human gene symbols, whatever the organism studied; row order is not kept.

Genes (9): CCL5 CXCL12 IL15 B2M CXCR4 ACTB FOXP3 CXCL8 CXCL5
Column: 12072_2023_Article_10537.nxml-Table_2-Genes

Paper: PMC11014815
